Source: Rummagene, which extracts columns of genes from supplementary tables. Genes are given as human symbols even where the study used another organism, and not in the table's order.

Genes (1880): SH3GLB2 TMEM167A TYMP RSBN1 SELL SYT11 TUT4 ENO1 IL6ST SNRNP70 DDX5 SAE1 BUB3 HELLS ARID5A UQCRQ SEPTIN6 RASAL3 FTH1 CD7 LRRFIP2 CKAP2 UBE2A APOL6 HSPA5 RPS24 TMSB4X TAF15 MTDH PNISR SP100 ACAP1 BACC1 DUSP1 RPS26 CAPZA2 RASA3 CLPP HPRT1 UGP2 PSIP1 IFITM2 PRDX5 A1BG ANXA2 GPAA1 CCL5 SLIRP RPS27L COX6C SECISBP2L EWSR1 HSPA9 HMGN2 B2M TOP2A CD4 CAMK4 SLC3A2 SNRPE EIF4A1 TBCB PAPOLA DOK2 ATP6V0C ACOT7 SYTL1 PDCD6 RPS3 PSME2 TMEM238 LAMTOR2 SCP2 CD63 RPL28 DDX6 UBE2I OSBPL8 SAT1 TPGS2 ACTR3 BCAP31 ANXA7 UBE2B TBC1D10C TMEM106C TAGLN2 FAM111A HSP90AB1 PTPRC RPL21 RNMT GNB1 ITM2A PPP1R14B STMN1 ATP5F1B KDELR1 IGFLR1 ANK3 TCEA1 CALM2 UQCC2 FLNA DDIT4 CD27 SRSF4 INPP4B RPL26 RNF216 TRIM28 SNX17 USP15 ATP5ME ST3GAL1 GBP2 LEF1 MPC2 USP1 DNAJB6 PSMD13 NRBP1 UBC TAOK3 KMT2E H3C2 BPTF PIH1D1 RPL22 GYPC YIF1B MAP4K1 HP1BP3 SERBP1 GUSB SF3B1 RAP1B ARPC2 NOP53 FDPS NCAPD2 TRADD TLK1 LCP1 CHIC2 H2AC11 ATAD2 DEF6 RPL38 EGR1 CSTB PPIB SPCS1 CMTM3 RECQL SSH2 ZAP70 PSMD8 RPS21 NCAPD3 MRPL37 RBPJ EPS15 SIT1 HUWE1 LAMTOR1 NDUFC2 NAMPT PSMG2 MRPL33 ATP5MK BTG3 KIF5B RTKN2 PCBP1 SLC75A1 POLR2H SF3B6 HIRIP3 S100A11 HSP90B1 PSMA5 GALM PELI1 CHMP2A CACYBP DNM2 PPP1CA ANKRD44 FMNL1 EIF4A2 ADAM19 SERINC5 SPOCK2 ARHGAP30 PCNX1 CTSD BANF1 AP2M1 ATP5PD MRPL52 CD226 RBBP6 NARF NENF TACC1 TTC3 TRPS1 LGALS1 RTN4 SDCBP CAP1 PSMD14 PTPN22 BRK1 GSDMD CD28 SEPTIN2 FYRD1 MLEC ARPC1B NDUFB10 PLAC8 LRRFIP1 CRYBG1 GZMM OGT CALR HERC1 EIF3E PCBP2 ARL6IP6 EIF3A GLCCI1 TENT5C PSMA1 DUT CIAO2B RPS25 DHX15 TIMM8B HNRNPM HNRNPAB SDHC NDUFS7 PHB1 ARF6 DBI ANKRD12 FABP5 NDUFA7 SET SLFN5 PRPF38B EMB HNRNPU EIF2A TOX NAP1L1 DUSP4 DEK NDUFB7 KPNA2 TADA3 RSF1 POP7 BZW1 NEDD8 USP47 HMGN1 NABP2 MAD1L1 TUBB BIRC6 PIM1 PDCD5 PAFAH1B3 TAP1 UBE3A SLBP CBFB YPEL5 SS18L2 CYLD NPDC1 ERGIC3 MBP LAPTM4A ADSS2 DCPS PPP1R15A CKLF TBC1D4 COX5A CD84 ZFP36L2 MRPL41 CSDE1 RPS18 ANAPC11 GPBP1 PFKL NFATC2IP SRSF11 GNAS MT-CYB UBB FNBP4 PDE4B MT-ND1 OPTN LONP2 LRBA TSC22D4 KIFC1 MACROH2A1 PAICS SRSF7 SELENOT GOLPH3 ICAM2 CAPZA1 TRIP12 BLOC1S1 GTSE1 PKM UBE2C JUN NR4A2 RPS10 WDR83OS THOC3 HLA-DQA2 BIN2 SUMO1 PLP2 PREX1 PTPN2 LAIR2 MT-ND2 PA2G4 TP53INP1 LTB MYO1G LGALS8 PRRC2C CD69 VAMP8 NDUFA1 VDAC3 TMUB1 ADSL MAF RELB TEX264 LRPAP1 CKAP5 IQGAP1 IDI1 PSMA2 H1-3 NAA50 SLC38A2 RAD51C STK38 HLA-DMA SUB1 RPS13 MT-CO1 TMC8 RPL13 RPL14 CCDC167 TMEM258 ATP5MC3 DERL1 FHIP2A ERN1 SUPT16H RSRC2 PHYKPL NDUFB1 EIF4G2 CENPF SYNE1 WASF2 CDC37 CD6 SGK1 MRPL10 PSMD1 PRPF8 ASH1L ARPC5L RAB27A ETFB PIK3R1 IFT25 LSP1 NDUFS8 PHLDA1 GDE1 PLAAT4 UBE2M RPSA GPRIN3 CD164 SHISA5 RPS14 HNRNPUL2 PPM1G SURF4 CD151 GGCT SLA HNRNPUL1 MT-ND4L CSNK1A1 ARPP19 ANXA11 UQCR11 PSMB3 TRA2B NUP98 PCM1 VMP1 BRD2 SEC11A PRC1 VAMP5 ADRM1 PDCD4 CASP8 SCAND1 SMC4 CD5 PSMB1 HLA-DRB5 SMARCA5 CDKN1B NONO RNASEK RPS28 CDCA4 CD44 IL7R RILPL2 HM13 WSB1 MYDGF ALYREF SIPA1L1 MGAT4A ATM CALM1 POLR2A RPN1 MXD4 MDM2 TNFRSF1B FURIN RPL30 SCAF11 PLEC ARAP2 OXNAD1 SH3YL1 SLTM CISD3 SQOR RPLP0 STK17A RPS11 NCF4 SPTAN1 PHF3 H2AZ2 RNF145 PIK3IP1 TNFSF12 MCM3 FAM133B RPLP2 USP48 AFF4 CARHSP1 IAH1 RNASEH2A CDC25B RAB5C TRAF3IP3 NOP10 DYNLL1 PARK7 KLRG1 SUCLG1 CDC14A COX6B1 AP3M2 LYST ESYT1 PTPN7 CYTH1 NUDT1 NDUFS5 CD55 ATXN7L3B COMMD4 TOB1 CDCA7 GMFG PCNA COPS6 ZRANB2 PAG1 COX20 TTC39C DYNC2I2 PHF11 ARID4B ZYX BCL7C PYHIN1 AIP ZNHIT1 GCC2 NPEPPS PNPLA2 FKBP8 HNRNPA3 HMGB1 GSTK1 DDX21 ZNF207 PAXX RAB11A PPP1R16B WDR1 TAF10 DNMT1 SEPTIN1 TXNL4A HNRNPA1 UBE2L3 CDC42 CCM2 F2R ADD1 STT3B PRP4K PGM2L1 AREG CCNDBP1 VPS29 MAP4 CELF2 LIME1 CLTA CMTM6 BOLA3 CRIP1 PSMB8 ITGAE ARHGDIA IL2RB APMAP EEF1A1 CD3E GNB2 IER3IP1 HNRNPH1 RPL36 HAUS1 HMGB2 EMP3 PTPN4 CENPX STING1 ATP5PB TOX2 HDGF AURKB RBM17 FKBP11 RCAN3 EIF6 NRDC CFL1 KLF3 PAIP2 TPM4 PLIN2 ZFC3H1 FEN1 PPP4R3B BHLHE40 POLD2 ZNF644 EDF1 CENPW TMPO SMC3 NUP107 PABPN1 HADHA SEC11C LRP10 COX6A1 USP10 HLA-A KMT2A RPS16 SAMD3 EIF2S3 BAZ1B H1-5 SMS TMED9 TPI1 SARNP EID1 AKNA CEMIP2 CCNB2 RNASEH2B RNF149 CDKN2A MAD2L2 ANXA5 ACIN1 HSPA8 GNLY CLK1 RABAC1 SRI NCAPH CD3D NDUFV1 HCLS1 SH2D1A CEP55 EFHD2 MEA1 RPS12 STIP1 IFI30 RPS8 JUNB UQCRC1 BST2 HNRNPK SEPTIN7 CD320 MALT1 IL10RA GSPT1 LEPROTL1 MIEN1 MYL12A CTLA4 NDUFA13 CISD2 CD48 FGFBP2 PPP1R7 TMX1 NICOL1 PHACTR2 TNFRSF25 PFN1 VRK1 ANTXR2 ITGA4 MCM2 PAFAH1B1 AFF1 MT-CO2 COMMD6 CCND2 PTPN1 ACAT2 HERPUD2 ANAPC5 TAP2 ITGAL ADGRG1 BLTP1 CLIC1 GLRX5 RPS27 MYADM COMTD1 AKAP13 RPA3 SRM AUP1 CPNE1 EIF4EBP1 DBNL IFRD1 BTG1 CTBP1 CNTRL RAC1 NDUFB4 PYCARD STOM PBXIP1 RBM25 UBL5 PRMT2 ACYP1 CXCR4 ANKHD1 KAT6B CYTIP TMED4 PTPN13 ELOC DNPH1 JUND FBXW5 CLNS1A C12orf75 CIB1 S1PR4 SPPL2A GUK1 RALGDS GPI ANKRD11 ATP6V1F GZMH RIPOR2 EZH2 PPP1CC RPS2 XRCC5 IDS PNRC1 RALGAPA1 PTTG1 RPS19 LRRC8C FYN LAPTM5 LDHA PRDX3 FAM174C PRKCH UBE2K HRAS FAAP20 PFKP SNX6 NUP210 SEPTIN11 PNN ADAR GBP5 ATP2A3 EPSTI1 TNIP1 ETS1 GIMAP5 MYCBP2 NUCB1 PRDX4 CITED2 MTHFD2 NDUFB3 NCOR1 RPL34 SSRP1 RPL23A RESF1 PET100 H3-3A P4HB RPL27A COX7A2 PSTPIP1 MBNL1 ARPC3 SF3B4 TNFRSF18 GNA13 CENPK ISG20 NOSIP RNPEPL1 SLC2A4RG RPL23 DCTN2 HCST CD58 PDE4D JPT1 FERMT3 DCAF7 BCL2 MTCH1 AQP3 ARL4C TSTD1 UBA1 MCM5 SLC25A1 NFKBIA HAT1 TXN ENSA HCFC1R1 N4BP2L2 SUZ12 TCF19 MCL1 TMEM59 SLC4A7 MT-ATP8 YWHAQ H1-10 SARAF STUB1 RPS7 PDE3B SNU13 RBM8A HEBP2 BRI3 FTL TUBB4B HMGN3 POLR2G THEMIS HIF1A SNX9 IRF7 DNTTIP2 PTMS TMBIM4 RPS9 PSMB6 ECH1 ARL4A MAF1 DAZAP1 NDUFB6 BRD7 ARHGDIB SNRPD1 PPP2CA SEM1 PTPN11 TPM3 CYCS RMI2 EML4 TMEM179B CLSPN EEF1G SASH3 MLF2 ATP1B3 SRP14 TLE5 DDRGK1 BATF CCDC107 ST13 CDCA8 MAD2L1 MGAT1 KLRB1 MICOS10 PARP1 SMARCB1 EEF1B2 CNPPD1 RAB11B CMC2 HLA-DRA EIF4B F5 REST LTAP1 SRRM1 MAP1LC3B GSTO1 MAML2 CHST11 ZDHHC12 MZT2A STK10 PTGES3 RPS5 NPM1 SIRAL2 COTL1 ARLN SMG1 FOXP1 KLF2 JOSD2 BRWD1 ABI1 SHMT2 CD81 ATP6V0B NFKBIZ NT5C POMP CLDND1 CNOT6L LDLRAD4 GGNBP2 APOBEC3C NAP1L4 RNF213 CCDC88C MORF4L1 RPL4 NDUFAF3 LMNB1 DAD1 RNF10 TSPYL2 ANP32A AHR CCNA2 NSA2 PSMB10 TALDO1 IRF1 TRAPPC1 SFXN1 DIAPH1 ARIH1 DDX3X DPP7 TRIM8 THRAP3 CALM3 SERF2 LUC7L3 ZNRF1 RPL29 TOPBP1 RPL36A UBALD2 UPP1 TCF25 TMEM123 ATAD5 ZNF292 NRM LSM5 RCSD1 SSNA1 RHBDD2 STAM HNRNPF UBXN4 ADD3 TMEM70 SCAMP3 AP2S1 ETFA IDH2 CALCOCO2 TOMM5 TWF2 CDC42EP3 AKT1 FKBP5 TPP1 ITK RABL6 SSBP4 CEBPB FIS1 LBR CHCHD5 PABPC1 SNRPF ITGB2 SRP9 CNST ILK SAMSN1 SH3BGRL MSN RAC2 PTBP1 ZNF706 TRAPPC2L TMSB10 CYBC1 ARL6IP5 TIMM10 H1-4 STK17B PBRM1 HSD17B10 LSM3 ALDOA NUDC SERINC1 DYNC1H1 RBM39 KPNB1 RHOA ATRX ASPM CFLAR PRPF40A FAM177A1 CLEC2D ASF1B NCK2 MX1 B3GAT3 PCMT1 EZR ZWINT BIRC5 YME1L1 TSC22D3 CKS1B RPL19 TYROBP TSPAN5 LSM4 SH2D2A MTPN ZBTB38 EPC1 ELOB PTMA PIN1 GINS2 TM9SF2 LMNA ATP6AP1 PSMD9 CD99 NDUFAB1 UCP2 UBE2V1 GNA15 RRP7A MVP UBE2N TPX2 HNRNPL HLA-DQB1 CLTC PSMA4 UTRN SRSF2 DCTN3 HLA-F CD82 PTGER2 IQGAP2 TMEM131L LAMTOR5 HMOX2 METTL26 RPL35A RNF167 HLA-B CXCR3 NASP KRTCAP2 EIF5 DNAJB1 FAU DOCK10 EIF3L ZC3HAV1 CTSZ DPM2 SAC3D1 RASGRP1 RAD21 VKORC1 MZT2B STK4 HADH KIF20B YWHAE VIM GNAI2 IFITM1 CORO1A HINT1 CST7 MT1E NDUFB2 RNF125 LUC7L2 MDM4 ATP5F1C CARD16 NDUFA11 ZNF683 DDOST ELMO1 EPB41 MPDU1 JAK1 FOS KDSR CXCL13 AP2B1 RPL18A TAPBP PRF1 MRPS34 EMC7 SLC25A5 JMJD1C MCM4 AAK1 CTSC UBE2E3 PSMA3 ITSN2 CDK2AP2 CXCR6 NDUFV2 UBA52 TNIP2 LGALS3 PMF1 ALOX5AP PSAP FBLN7 MRPS6 MKI67 NCAPH2 VAMP2 CDT1 SLC38A1 RGCC RPS29 OCIAD2 PPP1R18 RBX1 PSMB9 CCNL1 RPL6 PTBP3 GRB2 DNAJA1 PHF19 BAZ1A PPP1CB LBH CYBA PSMA6 PIAS1 SREK1 MCRIP1 SPCS3 RNF166 TIGIT DDIT3 SNRPB POLR2I PIGT HERPUD1 RPL39 LPXN KNL1 ITGB1BP1 COPS3 CHD2 CD2 FUS OST4 RPS27A S100A4 AURKAIP1 ZEB2 GDI2 ARF5 RPL18 JAK3 IKZF3 UHMK1 TECR SBDS SPON2 SNRPC RASSF5 PTGER4 ATP5F1D PGAM1 CD59 SMCHD1 RPLP1 CNIH1 NUDT21 H4C3 TTC17 SH3KBP1 NHERF1 HOPX SNRNP200 EIF3H TMEM50A ABLIM1 UHRF1 ACTG1 ETV7 CHD4 MAP2K2 PRPSAP1 GMPS EIF5A FXYD5 COPZ1 NSD2 RBMX DDX24 NCAPG SYNE2 DDX39B ATP5F1E BCLAF1 IL6R MT-ND4 ELAVL1 AKAP9 PPM1M H3C4 DUSP2 ATP5IF1 RSRP1 HLA-DPA1 FOSB RBL1 RNF7 CSK RRM2 ARGLU1 SRPRA CAPN2 ILF3 G3BP2 BTG2 H3C3 TSHZ2 CCT6A MIF MPG CENPM TMED10 SF1 BAX G3BP1 SEC61G SRGN SMDT1 RAB11FIP1 PDCL3 CDV3 TLN1 KGD4 MDH2 TGFBR3 ANAPC16 PTRHD1 RHEB SYNGR2 APOBEC3G DDX18 RALY RPL31 DOCK2 NFATC2 TSPO KDM2A SPSB3 OGA TERF2IP SNRNP25 FCMR IER2 DDX17 ICAM3 CYB5R3 PDIA3 ARF4 FKBP1A GGH YTHDC1 STXBP2 SMC2 TMX4 MAP2K3 ORAI1 MAPRE2 KMT2C KLF6 AKIRIN2 LIMS1 RPL24 ANXA1 STX16 TRAPPC5 ECI1 ERH POLD4 LYZ BSG OTUB1 HMGB3 KIF22 LITAF TRAT1 SKA2 MCM6 NME1 CHCHD2 PRRC2B DNAJC15 RNF19A NAA38 ROCK1 TMBIM6 RSL1D1 GABARAPL2 ACTR2 CNPY2 SDF2L1 LY6E MRPL27 PPP6R1 EMC10 ACADVL KCNAB2 COX8A CBX3 LIG1 PHPT1 TNFAIP3 CENPC CD52 DYNLT2B RBM38 FBXO5 H2AZ1 RPL12 HLA-DRB1 ACTN4 RHOC ASXL1 PGP FOXO1 ATP2B1 RNF187 EMD GLIPR1 ANKRD28 RPS3A SCAMP2 CHKB DOCK8 RALA PRRC2A SUPT5H COPE RASSF1 PPP1R12A PRKDC LMAN1 RAB1B ARID5B GLRX FOXP3 PTPRCAP NOP58 RBBP4 IL32 CREM MT-ATP6 PPP2R5C PIM3 CHMP4A DHRS7 COMMD7 RPN2 SERTAD1 CARD19 ZNF331 LNPEP HLA-DPB1 PSMA7 IKZF1 NUSAP1 YBX1 RPS15 HSP90AA1 AHNAK CCL4 IFI27L2 RBL2 TRMT112 GOLGA4 PAK2 TACC3 PSMB2 VDAC1 SUPT4H1 ACP5 PSMC3 DCTPP1 SYTL3 TKT SF3B5 IL2RA DTYMK RPL37 APBB1IP SECISBP2 GTF3C6 ARF1 YPEL3 IRF9 FYB1 UBE2D2 SELENOS NUDT5 CAPNS1 SRSF9 LYAR CENPH ABHD17A NIPBL RPS23 PACS1 CAST S100A8 CST3 PMAIP1 C12orf57 SRRM2 SOD1 CHD1 PSMD2 SH3BGRL3 UBE2T TMOD3 CEP350 STOML2 XPO1 HLA-E ATXN1 GOLGB1 CCT8 TUBA1B RANBP1 NFKB1 SOCS3 GLG1 PARP8 NEMF RNASET2 S100A6 SRSF3 PKMYT1 TCIRG1 UBE2S SNX3 SPTBN1 YWHAB GHITM SDF4 MBD2 S1PR1 EIF3I SPCS2 COX17 TRABD2A COXFA4 TAGAP H2AX KLF9 GLS VPS28 EIF1 STK24 COX7B IFI6 BOD1L1 RPL10A RPL35 FAM107B DCXR TIMP1 SLC25A3 HNRNPA2B1 CTSA GAPDH ARPC5 GADD45B MYL12B KANSL1 RPL3 WDR54 REXO2 SNRPG ARL6IP1 IKZF2 H3-3B SELPLG TMEM35B TESPA1 TCF7 SKAP1 RPL15 SORL1 PPIA NCKAP1L RFC4 RHOH RAPGEF6 CDK17 VOPP1 NIBAN1 H1-2 EEF2 SETX PDIA6 FAS ANXA6 SRSF10 EMC6 TXNDC17 CD3G PMVK NACA ACAP2 YIPF3 NDUFS6 GZMA DGKA NKTR CDKN3 NDFIP1 LMAN2 HLA-C RNASEH2C CD96 GPR183 CHMP1B XRN2 MYBL2 TMEM160 VPS13C FAM50A H2AC16 TRABD KRAS KIF11 CD46 ATP1A1 RPL27 CASK MT-CO3 SUMO2 PRELID1 TAX1BP1 SLC16A3 SUMO3 ATP5MF XAF1 BBLN DNAJC9 NUCKS1 AP1M1 ROMO1 YWHAZ KTN1 NSD3 ANP32E RRM1 MT-ND3 ACTB ALKBH7 NSD1 ZFP36 PRDX2 HLA-DQA1 CORO1B HNRNPD MIS18BP1 RORA TPR MAT2B SON GNG2 TCP1 LCK R3HDM4 BDP1 DDX39A TMEM14C CTSB SYAP1 ATP2B4 ITGB7 RPL7A SPATS2L RBBP7 SQSTM1 RHOG CKS2 ITGB1 PHTF2 JARID2 RPL17 RAN MT2A DNAJB14 TUBA1C DDB2 IL2RG BNIP3L LDHB CSNK2B P2RY8 CD53 PTP4A2 RABGAP1L CMTM7 NUMA1 TPT1 HINT2 THADA DSTN VCP LMF2 KAT6A MPHOSPH8 RPL8 RAB5IF ARHGEF1 ELF1 TMEM256 TMF1 GALK1 RBM33 IFITM3 CYFIP2 TUBA1A IFI16 FRYL ELF2 REEP5 DRAP1 PHIP BIRC3 NKG7 TPST2 CDKN2D CDK4 POLR3K TGFB1 PCLAF RUVBL2 PRDX1 RPL9 XRN1 SERINC3 NUTF2 SLC2A3 LAT HSPH1 RPS17 ARHGAP15 RPL5 POLR2L PPP3CC NR4A1 ETHE1 RGS1 NR3C1 ADGRE5 TNFRSF4 ARPC4 REL MYH9 LAG3 ELOVL5 CCNH MT-ND6 MDH1 SERPINB1 TYMS PPP4C YEATS4 CKAP2L SENP6 TFDP1 CD47 GLUD1 U2SURP MYL6 TMCO1 CD74 DNAJC1 CIAO2A LAMP1 POLR2E SYNRG CSRNP1 PRDM1 PSME1 CDK1 AKR7A2 MTCH2 SAMHD1 CUTA USP34 MACF1 PPP2R1A OAZ1 ID2 EXOSC8 MYC TUBA4A GZMK CBLB CYC1 GRK2 STAT4 ATF7IP CANX RPL11 TXNIP RNF181 RPS6 WNK1 EIF4A3 PJA2 USP3 CCT5 SMARCA2 ATP5PF CAPZB DGUOK HSPD1 SMAP2 RPS20 GZMB PPP1R2 SPN SEC61B RPS15A RASA2 RACK1 CDC42SE2 RHOF LCP2 S100A10 ATP6V0E1 SMC1A CLTB MT-ND5 PIM2 SIVA1 PHC3 CENPU MRPL57 RIOK3 BCL11B RPL32 ARHGAP9 CCR7 SLC1A4 OSTF1 RPL13A NBEAL1 GNG5 RAB7A ANKRD10 RPL7 UQCR10 KHDRBS1 IVNS1ABP SF3B2 TC2N PCGF5 WIPF1 COX5B NDUFC1 SAP30 MCM7 ITGA6 NDUFA2 NDUFB8 ISG15 TRNAU1AP GABARAP RPL41 NUCLEOLIN CBX5 BTF3 SATB1 NDC80 STAT1 TNRC6B M6PR TGOLN2 CD247 MAL PPA1 SNF8 TGFBR2 SOD2 SESN3 HSBP1 TRAM1 MYO1F SUN2 RBMS1 RER1 OS9 FANCI BUD31 NDUFA6 FLT3LG FAF1 TFRC PMM1 RPL26L1 SFPQ PDCD1 HSPB1 MRPL51 SSR4 MT1X NME3 CTSW NCAPG2 RPL10 CENPN PGK1 MTHFD1 PLEK TK1 HMGA1 STAT3 TRIR RPL37A LSM2 FIBP YWHAH HNRNPR CENPE GET3 PRNP TMEM243 DHFR TOMM7 UBE2L6 CLEC2B ANP32B EVI2B MAZ HSPE1 HNRNPLL ACAA2 TRIM22 FNBP1 GSTP1
Column: 41467_2022_31519_MOESM6_ESM.xlsx-Supplementary_Data_3-Unnamed_7
Caption: 4 ACPA− patients (Fig. 2a and Supplementary Data 1). After quality control (Supplementary Figs. **3**)  Supplementary Data 3

Genes (17): CD8A GZMB ADGRG1 ITGA1 PRDM1 CXCR6 NKG7 PRF1 LAG3 ZNF683 GZMA CXCL13 CD14 CX3CR1 FOXP3 CD4 CD69
Column: 41467_2022_31519_MOESM12_ESM.xlsx-Supplementary_Data_9-Unnamed_1; 41467_2022_31519_MOESM11_ESM.xlsx-Supplementary_Data_8-Unnamed_1
Caption: were labeled with LIVE DEAD Fixable NEAR IR Dead Cell Stain Kit (Invitrogen, ref: L1011**9**)  Supplementary Data 9

Paper: PMC9279430
